Paper: PMC5642054
Gene lists read by software from the paper's tables and supplementary files (Rummagene). Names were converted to human gene symbols, whatever the organism studied; row order is not kept.

Column: parasite-24-38.nxml--Gene
Caption: binder (MGB) at 3′. The list of primers and their sequences are given in **Table 1**  Primers and Probes used in this studyGAPDHIL-4IL-6IL-10IFN-γTNF
Genes (5): GAPDH IL10 IL4 IL6 TNF
